Paper: PMC3593239
Gene lists read by software from the paper's tables and supplementary files (Rummagene). Names were converted to human gene symbols, whatever the organism studied; row order is not kept.

Column: v1.xml-Table_2-Other
Genes (5): KRAS ALK MAP2K1 BRAF EGFR
